Source: Rummagene, which extracts columns of genes from supplementary tables. Genes are given as human symbols even where the study used another organism, and not in the table's order.

Genes (8): COL10A1, RD3L, AMOTL2, PDE11A, TSPAN10, GNB3, KAZALD1, PRSS56
Column: NIHMS954993-supplement-1.docx-2-Gene_name
Caption: CREAM and on age of diagnosis of myopia (AODM) from two cohorts from 23andMe (**Supplementary Figure 1**)

Genes (10): MAOA, DRD1, DRD3, DRD5, TH, DDC, DBH, DRD4, DRD2, COMT
Column: NIHMS954993-supplement-1.docx-4-Gene
Caption: CREAM and on age of diagnosis of myopia (AODM) from two cohorts from 23andMe (**Supplementary Figure 1**)

Genes (19): TJP2, PDE11A, KCNMA1, DLG2, RASGRF1, CACNA1D, BICC1, BMP2, PTPRR, KCNQ5, PCCA, BMP4, RBFOX1, LRRC4C, ZMAT4, RORB, ZBTB38, GRIA4, SHISA6
Column: nihms954993.nxml--Unnamed_3
Caption: evidence for replication (0.05<P<3.0×10−4; 7.5%) and only 11 (7%) did not replicate at all (**Table 1**)  Results of the meta-analysis of CREAM and 23andMe for the previously-identified loci and a subset of the newly-identified loci, and replication in UK BiobankNearest Loci AndGene(s)RBFOX1TJP2PTPRRLRRC4CBC035400, LAMA2CHRNG, PRSS56BICC1CYP26A1,MYOFHAT1, METAP1DC4BPA,CD55GRIA4DLG2BMP2PDE11AJB175233, C14orf39BMP4SHISA6BLOC1S1-RDH5,RDH5CACNA1DKCNJ2, BC039327GOLGA8B, GJD2BC040861, PABPC1P2MYO1D, TMEM98RASGRF1RORBSNORA51, CA8LRIT2,LRIT1ZBTB38LOC100506035, PCAT4C4orf22, BMP3KCNQ5ZMAT4KCNMA1PCCAZIC2,PCCA

Paper: PMC5980758
